Paper: PMC11030225
Gene lists read by software from the paper's tables and supplementary files (Rummagene). Names were converted to human gene symbols, whatever the organism studied; row order is not kept.

Column: nihpp-2024.01.23.576863v2.nxml-Table_1-Name
Genes (5): CAP2, RAX, WBP2, DBN1, WIPF2

Column: nihpp-2024.01.23.576863v2.nxml-Table_2-Name
Genes (15): WIPF2, CAP2, PSORS1C2, DVL3, SMR3B, HOXB2, LSR, WASF2, ROCK2, GRID2IP, RAX, NEDD4L, SH2B1, GPR179, NFASC

Column: nihpp-2024.01.23.576863v2.nxml-Table_3-Name
Genes (15): DSCAM, DVL1, KANK4, PRRC2B, IQSEC3, CEBPB, WASF2, FLNC, SH3BGRL, RARA, WBP2, PCDH15, DBN1, FAT1, ABI3
